Paper: PMC11609178
Gene lists read by software from the paper's tables and supplementary files (Rummagene). Names were converted to human gene symbols, whatever the organism studied; row order is not kept.

Column: cdr-7-45.nxml-Table_4-Adipocyte-derived_paracrine_factors
Genes (5): FAM3C, CXCL8, NRG1, CXCL5, POSTN
